Paper: PMC8277861
Gene lists read by software from the paper's tables and supplementary files (Rummagene). Names were converted to human gene symbols, whatever the organism studied; row order is not kept.

Column: 41598_2021_92943_MOESM1_ESM.docx-0-Unnamed_0
Caption: midline gliomas predominantly had the histone H3 K27M mutation, additional driver mutations, such as ACVR**1**  Supplementary Information
Genes (16): PDGFRA ASXL1 SETD2 MSH6 PTPN11 ARID1A CDKN2A PTEN APC ACVR1 TP53 BLM PIK3CA POLE BRCA2 KDM6A

Column: 41598_2021_92943_MOESM1_ESM.docx-22-Gene
Caption: midline gliomas predominantly had the histone H3 K27M mutation, additional driver mutations, such as ACVR**1**  Supplementary Information
Genes (6): PPM1D ACVR1 PIK3CA TP53 ASXL1 BCORL1

Column: 41598_2021_92943_MOESM1_ESM.docx-23-Gene
Caption: midline gliomas predominantly had the histone H3 K27M mutation, additional driver mutations, such as ACVR**1**  Supplementary Information
Genes (10): BLM APC PDGFRA PTPN11 ARID1A CDKN2A PTEN POLE MSH6 ATRX

Column: 41598_2021_Article_92943.nxml--Gene
Caption: midline gliomas predominantly had the histone H3 K27M mutation, additional driver mutations, such as ACVR**1**  Mutations identified within diffuse midline gliomas and hemispheric gliomas and their effect on protein structurePIK3CAPPM1DBCORL1TP53ACVR1ASXL1NF1SETD2SMARCB1NF2POLEPTEN
Genes (12): BCORL1 NF1 POLE TP53 ACVR1 NF2 SMARCB1 PIK3CA ASXL1 PTEN SETD2 PPM1D
